Paper: PMC5404762
Gene lists read by software from the paper's tables and supplementary files (Rummagene). Names were converted to human gene symbols, whatever the organism studied; row order is not kept.

Column: pone.0176043.s007.doc-0-Gene_Symbol
Caption: genes were differentially expressed, being the majority (N = 11) under-expressed in the CIM-GC (**S5 Table**)  Differentially expressed genes in CIM-GC.(DOC)  Click here for additional data file
Genes (15): ADGRF1, ANAPC5, CEACAM20, CXCL17, EPB41L3, GP2, HLA-DRB1, HLA-DRB4, HLA-DRB5, HOXA13, IGFBP5, IL1R2, OLFM4, PRSS1, REG1B
